Source: Rummagene, which extracts columns of genes from supplementary tables. Genes are given as human symbols even where the study used another organism, and not in the table's order.

Genes (16): B3GNT3, B4GALNT3, FUT1, B3GNT6, MGAT1, GCNT1, B3GALT5, C1GALT1, FUT2, GCNT4, FUT3, GCNT3, ST3GAL1, MGAT5, ST6GAL1, MGAT2
Column: v1.xml-Table_1-Gene_Name

Paper: PMC4133139
